Paper: PMC3671748
Gene lists read by software from the paper's tables and supplementary files (Rummagene). Names were converted to human gene symbols, whatever the organism studied; row order is not kept.

Column: nutd20136a.nxml--Genename; nutd20136a.pdf-1-Table_2_Expression_in_subcutaneous_and_mediastinal_adipose_tissue_of_selected_markers_of_brown_and_white_fat
Caption: 12, 17, 22, 23, 24, 25, 26, 27, 28, 29, 30, 31, 32, 33 (**Table 2**)  Expression in subcutaneous and mediastinal adipose tissue of selected markers of brown and white fatPotential markers of brown adipose tissue in humansUCP1CKMT1AKCNK3IGHG1COBLCYFIP2CYP1A2MYH11AGTCKMT2TGM2ARG2CA12HMGCS2C4AITGA8PPARGC1ADIO2Markers of brown adipose tissue in animal and cell modelsCIDEAPPARACA3ZIC1MEOX2PRDM16LHX8ELOVL3Markers of white adipose tissue in animal and cell modelsSHOX2HOXC8HOXC9DPTINHBBTCF21IGFBP3
Genes (32): DIO2, CA3, ITGA8, CA12, UCP1, MEOX2, HOXC8, CYP1A2, LHX8, PPARGC1A, C4A, COBL, TCF21, HMGCS2, INHBB, CIDEA, PPARA, KCNK3, ELOVL3, IGFBP3, SHOX2, CKMT2, ARG2, ZIC1, MYH11, CKMT1A, HOXC9, TGM2, AGT, CYFIP2, DPT, PRDM16
